Paper: PMC4480953
Gene lists read by software from the paper's tables and supplementary files (Rummagene). Names were converted to human gene symbols, whatever the organism studied; row order is not kept.

Column: 1471-2164-16-S8-S5-S8.xls-DifferentialExpression-Gene_Symbol
Caption: all cancer types with combined p-values (pF) lower than 0.001 (Figure 4A, Additional file **8**)  Additional file 8Differential gene expression analysis results  Click here for file
Genes (185): SMARCD2, NSD3, ARID1A, KDM5A, PHF2, CECR2, KDM5D, PRDM14, PRDM8, TAF1L, SETD7, SMARCB1, KMT5B, CLOCK, SMARCD1, DPF2, KDM5C, JMJD6, EZH1, KMT5C, HDAC5, ATAD2, KAT5, BAZ2A, TRIM28, HDAC9, PHF8, KDM4C, PRDM5, SP140, SP100, CARM1, PRDM13, JARID2, HDAC1, JMJD4, BAZ1A, SETD1B, SFMBT2, KDM4D, DNMT3B, SIRT2, HDAC8, ASH1L, NCOA2, PRDM15, SETD2, BAZ1B, PRDM12, HAT1, KDM3A, TAF1, ACTL6A, TRIM33, NSD1, BRWD3, L3MBTL1, SIRT5, SMARCC2, BRD2, MBTD1, UTY, KAT7, KDM6B, KDM5B, KAT8, RIOX1, BRD3, PRDM11, KDM1A, L3MBTL3, BPTF, PRDM10, TRIM66, HDAC10, ARID2, ZMYND11, BRWD1, PHIP, KDM1B, EP300, PRDM1, KDM2B, L3MBTL4, PRMT3, ARID1B, DPF1, BRD4, SETD3, BRD1, SETD4, KDM4A, KAT6A, PRDM7, GTF3C4, HDAC4, CREBBP, SIRT4, KDM3B, BRD8, SMYD1, SMARCA2, KAT2B, NCOA1, JMJD8, PRMT2, RIOX2, SMYD5, HR, KAT6B, PHF10, SMYD2, ATAD2B, KMT5A, DNMT3A, SETD1A, SMARCC1, BRD7, SETD5, PRDM4, PBRM1, KDM2A, KAT2A, EHMT2, SIRT7, PRDM6, KDM4E, NSD2, SCMH1, SCML2, ATAT1, SFMBT1, JMJD7, PRDM16, SMYD4, EHMT1, BRDT, SIRT1, SMYD3, BRPF3, SMARCD3, JMJD1C, ELP3, PRMT7, TRIM24, HDAC7, BAZ2B, BRD9, SETD6, ACTL6B, DNMT1, SETDB1, PRDM2, SP110, SETMAR, KMT2A, PRMT8, L3MBTL2, PRMT5, HDAC3, PRMT1, PRMT6, DPF3, KDM7A, DOT1L, PRDM9, SUV39H2, HDAC11, SETDB2, BRPF1, SP140L, KDM8, HSPBAP1, SIRT3, SIRT6, HDAC2, HDAC6, KDM6A, EZH2, SMARCA4, KDM4B, SMARCE1, KMT2E, SUV39H1, KMT2C

Column: 1471-2164-16-S8-S5-S3.xlsx-BROMO-Gene_Symbol
Caption: the presence of domains associated with writing, reading and erasing epigenetic marks as described [5**3**]  Additional file 3List of members of ERG families  Click here for file
Genes (41): TAF1L, TRIM66, BAZ1B, BRD1, BRPF1, BRD9, BRDT, BAZ2A, CECR2, PHIP, TRIM24, TRIM28, BRD3, BRD7, ATAD2B, ATAD2, BRWD1, BRD8, BPTF, SP110, BRD2, SP100, KMT2A, BRD4, ZMYND11, EP300, PBRM1, KAT2A, BRWD3, SMARCA2, ASH1L, SMARCA4, BAZ1A, TAF1, KAT2B, SP140, SP140L, CREBBP, BRPF3, BAZ2B, TRIM33

Column: 1471-2164-16-S8-S5-S3.xlsx-HAT-Gene_Symbol
Caption: the presence of domains associated with writing, reading and erasing epigenetic marks as described [5**3**]  Additional file 3List of members of ERG families  Click here for file
Genes (18): CREBBP, KAT6A, TAF1, GTF3C4, KAT6B, NCOA2, KAT2A, ATAT1, CLOCK, KAT5, NCOA1, KAT8, HAT1, EP300, KAT2B, TAF1L, KAT7, ELP3

Column: 1471-2164-16-S8-S5-S3.xlsx-HDAC-Gene_Symbol
Caption: the presence of domains associated with writing, reading and erasing epigenetic marks as described [5**3**]  Additional file 3List of members of ERG families  Click here for file
Genes (18): SIRT3, SIRT5, SIRT4, HDAC10, HDAC4, HDAC5, SIRT1, HDAC2, HDAC6, HDAC8, HDAC11, HDAC7, SIRT7, SIRT6, HDAC1, SIRT2, HDAC9, HDAC3

Column: 1471-2164-16-S8-S5-S3.xlsx-HDM-Gene_Symbol
Caption: the presence of domains associated with writing, reading and erasing epigenetic marks as described [5**3**]  Additional file 3List of members of ERG families  Click here for file
Genes (32): JMJD4, RIOX1, KDM6A, KDM4A, PHF8, KDM8, KDM7A, KDM3A, KDM1B, KDM6B, KDM4B, KDM2A, KDM5B, KDM4C, JMJD8, KDM5C, JMJD6, JMJD7, RIOX2, KDM4E, HSPBAP1, PHF2, HR, KDM1A, JMJD1C, KDM2B, KDM5D, KDM5A, KDM3B, JARID2, KDM4D, UTY

Column: 1471-2164-16-S8-S5-S3.xlsx-HMT-Gene_Symbol
Caption: the presence of domains associated with writing, reading and erasing epigenetic marks as described [5**3**]  Additional file 3List of members of ERG families  Click here for file
Genes (56): SETMAR, PRDM11, DOT1L, PRMT3, SETD7, SETD3, EHMT1, NSD1, NSD3, KMT2C, PRMT8, EZH2, KMT2E, PRDM13, PRDM16, SMYD5, EZH1, PRDM15, PRDM10, PRDM5, PRDM4, SETD5, SMYD2, SETD1B, CARM1, PRMT2, PRDM9, ASH1L, KMT5C, PRDM7, PRDM2, EHMT2, SMYD4, PRDM6, PRDM8, SUV39H1, PRDM12, KMT5A, SETDB1, SETD6, PRMT1, SETD2, SMYD1, PRMT7, PRDM14, PRDM1, SETDB2, NSD2, PRMT5, SUV39H2, SETD4, KMT2A, SETD1A, PRMT6, KMT5B, SMYD3

Column: 1471-2164-16-S8-S5-S3.xlsx-SWISNF-Gene_Symbol
Caption: the presence of domains associated with writing, reading and erasing epigenetic marks as described [5**3**]  Additional file 3List of members of ERG families  Click here for file
Genes (20): SMARCC1, ARID1B, SMARCA4, ACTL6B, SMARCE1, DPF3, SMARCD1, SMARCB1, PHF10, SMARCD3, BRD7, ARID1A, DPF1, SMARCD2, ACTL6A, DPF2, SMARCA2, SMARCC2, PBRM1, ARID2
